Source: Rummagene, which extracts columns of genes from supplementary tables. Genes are given as human symbols even where the study used another organism, and not in the table's order.

Genes (55): RAPGEF6, KAT5, HELZ, ZFAT, ZMYM2, PTPN4, RABGAP1L, ANK3, TAX1BP1, FOXP1, MICA, SETD2, C2CD3, ATG9B, FLOT1, GPC5, HNRNPLL, ESCO2, KLHDC7B, SGPP1, ZC3H6, PHF20L1, GPATCH8, CPLANE1, ZGPAT, EIF1AD, SRGAP2B, CCDC32, PUM1, MYCBP2, KCMF1, SMARCC1, INPP5F, NPLOC4, PAAF1, AXIN2, BACH2, CCND3, PACS1, TTC1, TSEN34, FGD3, BAZ1A, GCDH, CDCA5, FOXJ1, COX10, IL2RB, MRTFB, PPP6R3, FBLN7, R3HDM1, CPT1A, MDGA2, CHD2
Column: jci-135-188533-s207.xlsx-Figure_4A-GeneName

Genes (90): CD53, NEDD1, HUWE1, RASA2, ENTHD1, ZNF653, MRFAP1L1, SAAL1, CALM1, SMG6, HORMAD2, SPATS2, UTP4, RFX3, SKAP1, EPS8, DUSP14, POGZ, ASB15, BEAN1, TRAPPC10, PDE4B, RNF157, CCR1, MFSD11, HDLBP, PLSCR1, CLIP1, CDH9, ADK, EXOC2, NSD1, KIAA0319L, SCAPER, CHD2, CARMIL1, RALBP1, SMCHD1, STAT5B, C12orf75, ZNF652, HLA-A, TAF1B, BTBD2, ELAC1, WDR62, MAP4K1, RCAN3, ATPAF1, PHACTR3, AVPR2, NBR1, GOLGA4, GNL1, RBM14-RBM4, TULP4, STK4, REV1, KCNIP4, GAB2, PPM1E, JAML, SDCBP, SYNPO2L, FCHSD2, GBF1, TATDN3, UQCRC2, ANKRD36B, TGIF2LX, BNC2, BTBD7, TAF4B, DACH1, RAB2A, BIN3, HSPBP1, CT83, PRPF38A, TMEM71, TMEM39B, GRB2, NVL, FBXO34, TGFBR1, IFT38, ACAA2, ZNF202, SFMBT1, ST13
Column: jci-135-188533-s207.xlsx-Figure_4B-GeneName

Genes (50): SGPP1, ZFAT, AXIN2, ATG9B, MDGA2, CPT1A, GCDH, R3HDM1, ESCO2, COX10, GPC5, ZC3H6, C2CD3, BAZ1A, ZMYM2, PTPN4, PUM1, GPATCH8, EIF1AD, RABGAP1L, PACS1, FBLN7, ZGPAT, MICA, PHF20L1, FOXJ1, FLOT1, TTC1, KAT5, ANK3, KLHDC7B, MYCBP2, FOXP1, TSEN34, NPLOC4, RAPGEF6, TAX1BP1, KCMF1, INPP5F, FGD3, SMARCC1, PPP6R3, BACH2, CCND3, CHD2, CDCA5, HELZ, IL2RB, SETD2, PAAF1
Column: jci-135-188533-s207.xlsx-Figure_5A-Unnamed_0; jci-135-188533-s207.xlsx-Figure_S3-Unnamed_0

Genes (86): TATDN3, GAB2, DACH1, CD53, C12orf75, FBXO34, RAB2A, CLIP1, CHD2, RBM14-RBM4, RNF157, MAP4K1, HDLBP, POGZ, BIN3, ST13, MFSD11, NSD1, EPS8, DUSP14, ZNF652, SCAPER, MRFAP1L1, RALBP1, PDE4B, TULP4, AVPR2, PRPF38A, TAF1B, TGIF2LX, NBR1, RASA2, TMEM71, KIAA0319L, BTBD2, ZNF653, ENTHD1, STAT5B, RCAN3, IFT38, GOLGA4, GNL1, TMEM39B, UQCRC2, SPATS2, HUWE1, WDR62, SAAL1, ELAC1, CCR1, ACAA2, TAF4B, EXOC2, ANKRD36B, RFX3, TRAPPC10, GBF1, NVL, PHACTR3, SMCHD1, ATPAF1, NEDD1, TGFBR1, SYNPO2L, GRB2, REV1, PLSCR1, SFMBT1, ASB15, SDCBP, HORMAD2, CALM1, SKAP1, HSPBP1, PPM1E, ADK, BEAN1, BTBD7, SMG6, ZNF202, BNC2, KCNIP4, STK4, CDH9, HLA-A, FCHSD2
Column: jci-135-188533-s207.xlsx-Figure_5B-Unnamed_0; jci-135-188533-s207.xlsx-Figure_S3-Unnamed_4

Paper: PMC12043081
